Paper: PMC10354557
Gene lists read by software from the paper's tables and supplementary files (Rummagene). Names were converted to human gene symbols, whatever the organism studied; row order is not kept.

Column: fcvm-10-1225014.pdf-1-m5C-related
Genes (5): TRDMT1, NSUN3, NSUN4, ALKBH1, NSUN2
